Paper: PMC8201413
Gene lists read by software from the paper's tables and supplementary files (Rummagene). Names were converted to human gene symbols, whatever the organism studied; row order is not kept.

Column: 12864_2021_7764_MOESM5_ESM.xlsx-Sheet1-Gene_name
Caption: which 63 were upregulated in the HF group and 36 were downregulated (Additional file **5**)  Additional file 5: Table. TMT_based proteomic expression analysis of the Nanyang black pigs. Expression analysis of the differentially expressed proteins identified in this investigation
Genes (1832): F9 VPS35 NDUFA12 PPP2CB SCN3A PGRMC2 GYG1 OLFML3 UBAC1 SIRT5 STMN2 PPP2R5A NAA15 LCMT1 SRSF1 SNTB1 VDAC2 GFER UBR1 RDX PHB1 EHD1 MTX2 FABP3 PSMB1 C11orf58 ADH5 ACOT13 CLTC RANBP1 PALMD RPLP0 THOP1 TKFC TUBA8 HSD17B8 IVD DMD CAVIN4 LAMB2 RPL18A COX6A2 SEC61G USP47 TNNC2 MYH9 AP1B1 ATP5ME CTTN TBCB ACO2 KHSRP ARAF ENO3 MYPN HPX DIO3 ETHE1 HNRNPA2B1 COQ7 LPP PPP1CB CDV3 ILF2 RPL6 RPS25 ATP5MK OXSR1 EIF3H VBP1 GOT1 SNX3 GPD1 TRDN ANXA7 HSPA4 CUL3 RPS20 TOLLIP PPP1R7 COX6B1 G3BP2 RAD23A NRAP NDUFA9 HDGF LRRFIP1 AKAP12 ATP5MF NDUFB3 RAB7A RAB5B PDCL3 PRXL2A PTPA ANXA11 FHAD1 DHRS7 YIF1B SLIRP HNRNPH1 DRD5 VAMP3 MARCKS MYH8 EIF3M KYAT3 MAPRE1 PSMD1 HACD1 DYSF NEB ATG4B SEC13 DBI ACOT6 PLPP7 ARIH2 OPTN NDUFS2 GPC1 AGPAT5 AASS HIF1AN PSMG2 HSPH1 VPS29 RTCA UQCRC2 EIF3A VCP CCT8 CAVIN2 SYNPO2 PSAP DDX1 PRDX6 MAPT SND1 PPIB JAGN1 SERPINC1 MIF HNRNPUL2 CKB STXBP3 SCAMP3 FH RAD23B MYOM2 GMPR RPL3L RPS6 COPS8 ARPC2 CAMK2D USP14 DCTN1 GSK3B ACAT1 MESD RPL13 FBN1 IMMT CS F2 C4BPA HRC ALDH6A1 BSG SUGT1 NDUFB8 MAP3K20 DDB1 SLMAP PPP2CA RAB12 DCTN3 DNAJB5 SZRD1 ATP5F1B FAHD1 HNRNPM CKM CLIC4 CDC37 AHNAK ANKRD2 CCDC9B PPCDC RBX1 CD99 DTD1 TUBB HMGB1 LSM2 PCCA RPS27L TIPRL ATE1 SURF1 DUSP3 RPS14 UBE2D1 APOA4 APPL1 FABP4 CSTB CMC1 ARL6IP5 MYOM1 LAMTOR1 GAMT TCERG1 VCL FOCAD CTSV CFB NPLOC4 SNRNP70 ACTA1 DPYSL3 SDHA YBX3 COPS7A ZYX DST C3 RPL9 DDAH2 MAN2A2 EEF1G TXNL1 JSRP1 IDH1 MRPL45 MFGE8 UBE3A OLFML1 TOR1AIP1 PDLIM3 CLIP1 DIABLO CTSB GAPDH SUCLA2 CLIC1 EIF3D NDUFA7 NFATC1 NDUFAB1 ACY1 STAC3 UCHL1 EEF2K PSMA1 FAXC TPR PSMB3 AK2 USP19 CBX3 HSPB8 CAPNS1 CYB5B MT-ATP8 SAMM50 F13A1 HNRNPAB DES EEF1D LRRC2 QKI JPT2 GSR COX6C LUC7L2 RPE MYH3 PYGB CNN3 ERP44 EIF4A2 PDHX DHRS4 TBCD MYOZ3 PYGL ANKRD1 TNS1 EIF4B MYOT IDH3A CBR4 NDUFB4 SNX2 MYL6B TIMM8A KRTCAP2 CRYZ LGALSL CLINT1 COQ8A COXFA4 H1-10 KRT1 KLHL41 CFL1 RPL22 TBC1D12 DLST NDUFB6 CLASP2 COPS6 PFN1 RPL18 PABPC4 LRP1 DCXR TCAP GNB2 ATP5F1D NANS MAPK3 ITIH1 CYB5R1 LMCD1 GPD1L STT3A STT3B CHCHD3 CDIPT RPL11 CRPPA ANK2 TPPP3 ACAD9 CTF1 CACNA2D1 NAE1 CALD1 CPT1B CAMK2A LGALS1 RCN2 RPS8 GALM NPTN YWHAG PEBP1 RPL34 AK3 DDX3X RAC1 SKIC2 ALOX5AP CCDC6 SLC25A12 MAPRE2 IARS2 WARS1 TSC22D3 RWDD4 BPNT1 ALDH16A1 ADRM1 ADIRF HNRNPA1 PHB2 HSP90AA1 CYRIB YBX1 ALDOC NXN CILP IDH2 PDHA1 DYNC1LI2 PCNP EPB41 LNPK LRRC39 GNAS PSMD9 AARS1 LIPE COL12A1 LSM12 COPS5 ALDH7A1 NPEPPS NAP1L4 YARS2 PFDN2 PLP2 PPM1A LEMD2 NEK7 LAMA5 GYS1 NAPA ACOT9 UBE2V2 STOML2 TMOD1 NUDT3 NDRG2 TPM2 BAG2 CMYA5 COX5B DEK PMP2 PPP1R3A EIF4EBP1 OPA1 CTNNB1 COPB2 GCSH TF FASN VDAC3 NDUFS4 MYH2 PKM COPB1 KGD4 PSMC4 FKBP8 CALR MBNL1 HAGH RALA TPP2 NARS1 ACADM EML1 FN1 NEMF SIRT2 CIAPIN1 CCT6A P4HB BROX MOB4 HSDL2 MYOM3 PLN MTAP SELENOH TPK1 PSMA6 PRDX5 EEF1A2 PGM2L1 KIF5B PPP2R2A SDHB AIMP1 EIF4G3 MYLK TLN1 OTUB1 DLD CELF2 CALM2 MAP4 RPN1 ECHS1 MAP2K3 RPS28 GYPC BNIP1 CCDC124 IDH3B TNPO1 SRSF2 CPT2 ANXA1 LMOD3 SMIM20 MCCC2 PBDC1 CCT3 SGCB FLOT2 ELOB RHOA IFT122 DCTN5 TUBB4B RCSD1 TMEM11 CNBP PRNP MEMO1 RPL19 FLNC LZIC DNASE1L1 RPS17 A1BG SELENBP1 ADHFE1 CRELD1 TPM3 HSP90AB1 APIP RPS11 CAND1 SERPINH1 ACADS MRPL3 CRYAB H3-3A AKT1S1 RPSA SET RAB18 BDH2 PGD FLNB RAB1B HHATL TNNT1 ANP32A DNAAF5 NIT2 PSMD13 RRAGD NDUFV3 ACTN2 KRT75 TAF15 GPHN ISOC1 IMPDH2 IQGAP1 INPPL1 DLAT ASL HP1BP3 RPS2 ESD MTDH SLC25A4 RPL10A GPD2 TACC2 ACLY GLUD1 CAP2 H3C6 LTA4H UBA1 FHL3 RIC8A CAMK2B TUBA4A MAPKAPK2 LRRC47 FBP2 PLIN4 FITM1 PSMG4 FLII MIA3 VARS1 MAPK1 STIP1 PTMA MT-ND3 APOC3 CA1 SLC5A8 DNAJB4 DNAJB2 UCHL3 NOL8 MMAA AP4E1 SH3GLB1 CAPN2 DECR1 ITGA7 ACTR10 TECR PSMD6 EHD2 HYOU1 LMF1 RABGGTA CYB5R3 ETFA UBE2V1 PPP3CA PRKAB2 C1S ALKBH5 RPL28 PPP1CC RBM14 BCAP31 SUB1 CAV3 LAMA2 EPRS1 TIMM10 GLO1 ACTG1 CRAT KLHL40 CNN1 OGDH NDUFA11 PVALB KATNAL2 HIBADH DYNLT1 ALDH3A2 PGAM2 BCAM BIN1 NPM1 EIF6 SLC37A4 TMEM263 ESYT2 RSU1 KPNB1 PIN1 FERMT2 SRPRB SGCG SERPINB6 PDLIM5 SUN2 PPTC7 RPS12 CLU KLHL31 MACROD1 MUSTN1 TIMM13 OLA1 NDUFS1 SUMO2 PCLO ACO1 SCFD1 FLNA HADH RPLP2 MYO1C CCDC60 RAP1A NUDCD2 UTP18 CHCHD7 NDUFA13 XPNPEP3 HOMER1 STRAP UBE2G2 BTF3 ACAA2 SEC62 H1-3 HMCN2 UBE2D3 PLAA PDHB RAC3 COMT ST13 PITHD1 PPM1F APOD MYH7B BPGM UBE3C CHPT1 METAP1 GNAI2 H1-4 VCAN L2HGDH ASS1 PPP1R12B MIX23 RTN2 DDX17 MED13L CD5L COL18A1 DYNLRB1 PROB1 RPL7 ILK MAP2K2 SSPN AKR7A2 ACAA1 COPS2 SGCA PRX TPM1 ATP5PF TAGLN NT5C1A RPS3A RAN HSPA8 CFH NUBP2 PBXIP1 PRDX2 TFRC ANO4 QDPR EIF3L EIF2S2 TUFM MTCH2 TIMM8B VWA1 EIF5B HRG APMAP OGN HACL2 ENSA AHCY RANBP3 PSME2 OXR1 JPH1 DCAF6 POLR2I TTC1 TMX2 NDUFS6 PPP3CB PACSIN3 BPHL EIF4H SKP1 SWAP70 SYPL1 MRI1 TPD52L2 LMOD2 SLC12A2 ATP5F1E ORMDL3 RPL27 PODN AFG3L2 FBLN5 SYNPO ACYP1 LSM3 PSMC5 EIF2S1 CASQ2 GET4 CUL1 BANF1 PTP4A2 NDUFV1 IGBP1 RBL2 ATP13A1 APOO ECH1 PSMA2 ARF4 PSMA5 ITIH2 DYNC1I2 PSMD3 PGAM1 SYNGR2 PHKB CARNS1 ACADL AIFM1 LAP3 RBBP7 SMTNL2 TMA7 SCRN3 METAP2 GLRX5 RPL37 ETF1 SERPINB1 EIF4G2 APOH SLC44A2 GC VPS28 TALDO1 CACNB1 GOLGA2 HSPA2 LUM YWHAB SERPINA1 SYPL2 CAPRIN1 HADHB RPL35 UBR4 EIF3G SMYD2 FYTTD1 EIF3B SLC4A1 RPS6KA3 UBR3 GPS1 COL5A1 COL4A1 PNPO GNA14 ANXA6 STAT3 S100A10 MYH7 PSMB2 CAP1 MAP2K6 PRKACB NAP1L1 CENPV HBB PLIN2 AZGP1 HADHA COL6A2 PFDN6 FLOT1 RPL23A DNAJC7 STOM RPS4X FBXO30 HSPG2 CSRP1 PFDN1 ENOPH1 TRIM72 ORM1 COL1A1 KYAT1 CASQ1 DNAJC11 NSFL1C SCN4A SDR39U1 EPHX1 DCPS TXLNB PLEC POLH TIMM50 RPL15 PSMB7 BLVRB MYL11 ALDH2 CA3 EEF1B2 WDR44 SVIL TGFBI ROMO1 RPL24 YWHAH DNPEP WDR77 SLC3A2 DUSP23 TCP1 ATP5PD GSTO1 RPN2 SGTA CIB1 RPS23 FBLN1 GOT2 NID1 TMEM126A KTN1 LDHA RPS26 TTN DDOST TAPT1 DCN MIEN1 CMBL ALDH5A1 SPTB PITRM1 HINT1 APEH KRT79 DPH5 GLRX XIRP2 PTGES3 DRG1 ITIH3 RAB5C LMNB2 C4A PHPT1 CSE1L RPS6KA2 ATP5PO RABGGTB HDHD5 PPID RPL23 TMED7 TMEM38A COX5A MICU1 RPL29 ADCY3 ALDH1A1 EIF2A MAVS LAMB1 SBDS CAPN1 HSCB PSME1 BCL2L13 CYB5A PDAP1 NPEPL1 C11orf68 HSPA5 PRKAA2 ALPK3 CNPY2 SH3BGR CACYBP PALLD CNPY3 COPS7B PHKA1 CLTB RPL30 STRN3 PDLIM1 AKT2 ALDH4A1 GSN SERPINF2 RPL32 TAGLN2 PSMD5 JPH2 PSMC2 AKR1B1 CAND2 GCLM ABCF2 RAP2A TBC1D17 CFL2 ABLIM1 ACOT4 TIMM9 FGG SAFB THBS4 SMTN ADSL RYR1 NAXE UFM1 HOMER2 PREPL ALDOA DAZAP1 EMCN PDIA4 OGA GRB2 MT-ATP6 FKBP5 RRAD HSPA1B ATP5F1A L3HYPDH FXR1 RPL12 SPTBN1 DNM1L JPT1 PRMT5 PUF60 RPS3 PHOSPHO1 COL6A1 TSLIG3A HNRNPD KRT13 ATL3 PPA2 NOL3 NDUFA8 IST1 ALB LMO7 VAPA GET3 SUCLG2 GSPT1 MYBBP1A CA14 C10orf71 PELO RAB21 VAPB SPRYD4 NUCLEOLIN FUNDC2 XPNPEP1 TFAM PPM1B AGL TOMM70 CCDC25 MYH11 MOB1A SCFD2 IPO9 CLASP1 PALM HSPE1 PCCB ATP1B1 NENF SNRPF MYOZ1 TARDBP LRRC20 EDF1 PLG AUP1 VPS37C ERLIN2 PRUNE1 PICALM MB PDP1 SNAP23 MAP2K4 SPG7 SERPINF1 HSD17B10 TGM2 RPS18 DBT DNAJA2 ARPP19 MAPK1IP1L COPG2 HECTD1 TIAL1 MRPL1 RPL21 PTRH2 LAMTOR2 ADPRS HNRNPK RPS27A FIS1 ALAD ITGB1 CLIC5 PYGM AHSA1 C1QBP LSM5 ECPAS GAPDHS CLYBL EHBP1L1 OXSM CDK5RAP1 YKT6 FKBP4 PHKG1 PANK4 RHEB PMPCA HP G3BP1 ATP2B4 USP24 PGP ATOX1 ECI2 RPS13 PRRT2 ADSS1 SUN1 FAM162A DAG1 RPL31 ABCE1 ARIH1 PRXL2B DNAJA3 MSN ENDOD1 PDLIM7 NDUFV2 PGK1 MTPN CRBN GMFB PSMA7 PTPN11 HNRNPC GMPS BZW2 RPL13A ACADSB YWHAZ NDUFA5 SOD3 FSD2 PGLS PRELP RPL26 PCYOX1 COL1A2 LMAN2 HSD17B4 PTGR2 MPZ STX4 CA4 NDUFA2 IMPA2 OXCT1 LANCL2 NDUFS3 CCDC97 AGO3 CPNE3 B2M EHHADH DHDH ATP2A2 PREP CAV1 NDUFB10 CKAP5 BGN SSRP1 PPP1R2 NUCB1 LANCL1 ANK3 LARS1 RANGRF HSPA6 ARL8B CHMP5 PSMD12 QSOX1 ME1 HSPB6 HNRNPA3 UBE2M USO1 CRKL FKBP3 HSPB1 YWHAE MT-CO3 PGAM5 ETFB PSMD11 NT5C3A APOA1 FAH COX7A1 LONP1 CHMP4B SEC23A CDNF COQ9 S100A6 USP15 NDUFA10 COL6A3 COQ5 HOMER3 EIF3J HNRNPF NID2 CCNDBP1 CHMP2A MYL1 WDR1 AP2M1 ACP1 COL3A1 MYL3 LMNA ATP5IF1 TPT1 UQCR10 PRKCQ BAG6 H1-0 FECH SORBS1 PSME3IP1 ERH TNNI1 GGA1 HSPB3 ACSS2 EIF2AK3 MYH4 EEF1A1 KRAS NDUFS7 ATP6V1H NUDC BAG3 CISD1 A2M AMPD1 GCN1 C7 SRL PSMC1 RARS1 RBBP4 RAB2A ATG3 NDUFAF4 NDUFA6 CAMK2G TXN HDHD2 TPI1 CAT ABHD14B RBKS NSF CBR3 SPR DHRS7B COPS4 DYNLL1 CKMT2 PSMD4 RPL36A SMS ALDH9A1 DNAJB6 AGT ANXA5 EMD GPX1 CBFB EFEMP1 IGFN1 GGA3 UGP2 SF3A3 DYNLL2 ANXA2 RNF123 CCT7 PIP4K2B PC PPP1R3D COL4A2 COX7C DOP1B PRKAG1 PDCD5 DSTN PEBP4 PPP1CA DYNC1H1 TSFM GLUL CRYL1 CCDC43 ECHDC1 PCYT2 RBMX LDHB TST VAMP5 HSD17B12 RAB10 EIF4E3 KPNA4 ASPH OARD1 BZW1 UQCRB GPX3 VTA1 TNNC1 NUMA1 ACADVL TMEM201 XPO1 C9 GSTP1 ACTN3 MYH14 FCRL6 RPL14 AIMP2 RNF170 NUCKS1 RPL4 AHSG IPO5 PTGR1 SYNPO2L FASTKD4 DCUN1D1 ENO1 SEC61B EML2 MYBPC2 KARS1 PFKM PITPNA DDX6 COL6A6 ATP6V1G1 PDXK FAU TWF2 CCAR2 PGM5 CTSD TMEM109 USP9X PRKAR2A CMTM7 STIM1 MLIP RPS7 SCCPDH SNCG PPP1R14C ACTA2 AFTPH AARSD1 PGM3 EIF4A3 NDUFB5 UBFD1 PSMB5 UQCC1 RPL8 GSTM3 PSMD14 NAXD RBM24 RASA4B RBP4 CAPZB GHITM SCRN2 RPL17-C18orf32 ACTR1A KRT18 PSMC6 LAMA4 ATL2 CACNA1S RAP1B RPL7A MGST2 GSTK1 STUB1 PTER TRIM55 ARHGDIB BLVRA MYOC COL14A1 MAP7D1 VPS13A MT-CO2 IARS1 NDUFB1 ATP5MJ IDH3G PDCD6IP STBD1 EIF4G1 HMGN3 COX17 TOMM22 TARS1 HNRNPH3 PFKL CD81 STAT5B MPI FDPS NT5DC1 PPA1 PARK7 CFI FGA NDUFB7 CA2 CHMP1A RCC1 WDFY1 NUDT2 CAB39 NES VLDLR RPS16 UBE2L3 CUL2 MYO9B TTC13 AP2B1 VPS26A SARNP MSRB3 SEC61A1 CAVIN3 CHMP2B CAVIN1 KPNA3 CEP152 SNX5 DPP3 NNT CCT4 HMGN2 DHRS7C TMCC1 VPS4A RPS21 TUBA1C CHORDC1 RTN4 KBTBD3 CPPED1 SSR3 DDX19B EMC2 TIMCC FN3KRP VTN CCT5 BCAP29 U2AF2 PTGES3L MLEC NIPSNAP2 RAB11A NUTF2 EIF2S3 LPCAT3 NTPCR CYCS FAF2 CDH13 BOLA2 ATP1A2 PITPNB MDH2 PRKAR1A HMGA1 RPL10 FABP5 CSDE1 UBE2H HIGD1A SYNCRIP SEC24C SLC25A3 NTMT1 GRHPR AAMDC ATP5F1C HSPB2 VKORC1 MMUT XIRP1 RTCB COL5A2 PLCD4 MBP BCAT2 DNAJA4 LRPPRC SERPIND1 EIF2B2 TMX3 ACTR3 RPS24 LIMCH1 THY1 DTNA PLIN1 NFU1 ADI1 PCBP2 FXYD1 SMPX PSMB4 XPO5 DUSP29 USP5 UBXN1 PSPC1 TXNDC17 PLGRKT ALYREF MYBPH YWHAQ MYLK2 CDC42 VDAC1 FGB PCTP CAPZA2 TMSB4X MAPK12 SLK HIBCH CMPK1 PCMT1 ACTR2 PPP1R1A EIF3K COX7A2L LETM1 COPG1 UBE2R2 NDUFS8 FARSA RPS19 NOLC1 MANF TMED2 TPM4 PZP ABLIM2 SNX27 MLXIP CAPN3 CYC1 SDHC ABCF1 HARS1 CUTA PKIA HUWE1 ARMCX3 PRMT1 UQCRQ ASPN CLTA IMPA1 ACSL3 PSMA4 PRKCSH GNB1 MICOS13 MDH1 DMAC2L DENR APOBEC2 SLC25A20 AKR1A1 UFD1 AIP TNXB FHL1 EIF1AX ACTN1 SAA2 DDX39B HINT3 ETFDH TRIM54 LAMC1 OSBPL1A NEDD8-MDP1 UNC45B NHLRC2 EIF1B BDH1 NEK9 CALU FILIP1 ACYP2 PFN2 FMOD GLRX3 BLMH RPL5 ERP29 UBE2K CLEC3B GDI1 SRRT FAM180B MPC1 EIF3E NACA RUVBL1 TMOD4 PLS3 NME2 SQSTM1 ANK1 RPS15A PPIA PARVB RPL35A PPP2R1A PEPD THRAP3 USP25 TBCC SOD2 RUVBL2 PRKAG3 MAP1B HMOX2 LAMP1 PSMB6 COA3 NMT1 VPS26C PCBP1 MYL5 SLC25A11 SERBP1 FAM114A2 GABRA1 APOA2 MYO18B COPZ1 MLF1 UBAP2L HSPD1 REEP5 EMC3 AHCYL1 H2AZ2 PAK2 AK1 RRAS2 TFG RACK1 ERAP2 SETD7 TMED10 CHCHD2 ATP5PB MYOZ2 PSMA3 ARHGDIA ACTB CAST CACNG1 CD151 RAB1A FSCN1 ABI3BP GABARAPL2 RAB14 FXR2 TNNI2 BRWD1 DNAJB12 HSP90B1 NIT1 HSPA9 SNRPD2 CANX NAMPT NAPG CRIP2 TPD52 GPX4 COQ10A PSMC3 CD44 PURB MATR3 NEXN ADD1 ITIH4 SFPQ OSBP ZMPSTE24 HNRNPU EEF2 SEPHS2 HSPB7 SYNM MYH1 COL15A1 RPS5 NFYC GALK1 TRIP10 RNH1 PDE4A TTR EIF5 SUCLG1 ACSF3 RGN PA2G4 UGGT1 EPS15 ANXA4 NDUFB11 DHX9 RPS9 MICU2 IPO7 KRT10 ARPC1A TLN2 NCEH1 MCU SMYD1 DCTN2 NAA50 ABHD10 CORO6 COX4I1 DPYSL2 RPS10 PAFAH1B1 DRG2 CD36 SMYD5 PPP1R16A LMNB1 COPS3 PGM1 ITGB1BP2 MYBPC1 LNPEP RRBP1 EIF3I ACTN4 PPP5C ECHDC3 RDH13 PRDX4 NDUFB9 MYDGF VIM GDI2 HNRNPR EMC4 PRDX3 MYL9 MYL6 CSRP3 PRPF6 GCDH CCT2 PREB FHOD1 PDPR CZIB SOD1 HNRNPL EIF4E CUL5 MAOB EEF1E1 RNF7 ELOC SAR1B DPT UBL5 DARS1 GPI PRDX1 NME3 AKR1C1 SPTAN1 NUDCD3 GRN UQCRC1 PSMD2 ACSL1 MYH13 MAP2K1 MACROH2A1 CSNK2B LASP1 JCHAIN PLEKHF1 ADPRHL1 ATP2A1 PPME1 EIF5A FKBP1A SGCD CP

Column: 12864_2021_7764_MOESM7_ESM.docx-0-Gene_symbol; 12864_2021_Article_7764.nxml--Unnamed_0
Caption: FASN, SCD, DHCR24, ACSL4, CAT, PPARA, UCP3, PDK4, CEBPA, SLC25A20, and EGFR (Additional file **7**)  Additional file 7: Table. Primers used for the qRT-PCR analysis of the DEGs. A list of the primers used to assess the differentially expressed genes composing of ACACA, GK, SQLE, FASN, SCD, DHCR24, ACSL4, CAT, PPARA, UCP3, PDK4, CEBPA, SLC25A20, and EGFR
Genes (14): SCD FASN ACSL4 ACACA PDK4 PPARA SQLE EGFR DHCR24 UCP3 CEBPA GK CAT SLC25A20

Column: 12864_2021_Article_7764.nxml--Gene_name
Caption: The DEP analysis identified 99 DEPs, of which 6**3**  Statistics for the candidate genes identified from the transcriptome and proteomeBDH2FASNSLC25A20EIF3ECATPRXFLNATFRCMPZ
Genes (9): TFRC PRX FLNA BDH2 MPZ CAT SLC25A20 FASN EIF3E
